Paper: PMC11679902
Gene lists read by software from the paper's tables and supplementary files (Rummagene). Names were converted to human gene symbols, whatever the organism studied; row order is not kept.

Column: nutrients-16-04287.nxml-Table_1-Gene_Symbol
Genes (26): AKT1 APAF1 BAD BAX BCL2 BID CASP3 CASP8 CASP9 CYCS FADD FAS HRAS IGF1 IGF1R KRAS MYC NRAS RRAS TP53 YWHAB YWHAE YWHAG YWHAH YWHAQ YWHAZ
